Source: Rummagene, which extracts columns of genes from supplementary tables. Genes are given as human symbols even where the study used another organism, and not in the table's order.

Genes (17): GML, LRRC40, LRIG2, SCARA3, SCRIB, HLA-DRA, CANT1, LRIG3, HLA-E, PTPRK, CNPY4, TUBB8, GAL3ST1, RAB4A, CNPY3, PON2, MTFR1L
Column: zbc3421.nxml--Protein
Caption: specifically interacted with endogenous LRIG1 were identified in the BioPlex data sets (20, 21) (**Table 2**)  LRIG1-interacting proteins extracted from the BioPlex network data setsCANT1CNPY3CNPY4GAL3ST1GMLHLA-DRAHLA-ELRIG2LRIG3LRRC40MTFR1LPON2PTPRKRAB4ASCARA3SCRIBTUBB8

Genes (22): HLA-E, HLA-DRA, TUBB8, SCARA3, GAL3ST1, LRIG2, SCRIB, PDGFRA, PTPRK, PON2, LRIG1, GML, CNPY3, LRRC40, CNPY4, LRIG3, GLRX3, ZBTB16, RAB4A, CANT1, MTFR1L, EGFR
Column: 10.1074_M117.807487_jbc.M117.807487-1.docx-0-Symbol
Caption: Supporting Information

Paper: PMC5836135
